Source: Rummagene, which extracts columns of genes from supplementary tables. Genes are given as human symbols even where the study used another organism, and not in the table's order.

Genes (440): CAVIN4, POLR1B, SLC39A6, ZNF614, RNF111, DHX29, ZNF599, COMMD2, DNM1L, RRN3, SMG8, ZNF28, USP10, ZNF569, C10orf88, ZNF140, PANX1, GART, ZNF596, RPL22, ZNF670, ZNF480, WDR82, TMEM169, ZNF304, ZNF626, KBTBD7, HDX, KMT5B, EXO5, UCHL5, LRRC27, UTP4, SEMA3A, EIF2S3B, ATP5F1A, RB1CC1, CTTNBP2, ARID4A, NKAPD1, ZNF148, NIPSNAP1, POP1, ZKSCAN2, EXOC2, TRIM13, CCP110, EIF4E2, PCF11, STX7, SEMA3C, ZFP69B, VEZT, ANKRD44, CCDC71L, ZNF26, RNF34, PAPOLG, CCT3, FBXO11, EIF3F, IREB2, WDR70, DBR1, DNTTIP2, PDE4D, IVNS1ABP, USP15, LPGAT1, MED19, TIAM2, THNSL1, UBE2K, TMEM74, SLAIN2, ZNF285, ZNF669, ZNF606, PSMD14, NUAK1, STX6, MARCHF5, ZNF584, EED, ZNF566, ZNF689, HCRTR2, SIAH1, ZBED5, DHX57, ZNF181, WDR47, PDCD2L, KBTBD4, KANSL2, POLR3C, CHML, HSF2, RIOX1, COP1, MAPK8, ANAPC5, UBTD2, ZNF33A, TIGD7, ZNF510, MTERF1, TOR1A, RPAIN, SENP8, NUP88, ZNF780A, ANKRD50, ZFP14, LRP12, YTHDF3, ZNF773, ZNF223, ZNF277, RPUSD2, LRPPRC, LRIF1, CLP1, BACH2, ZKSCAN5, BZW2, ZNF527, ZFTA, SOX11, ZNF622, USP6NL, AKT3, TBCC, CCT2, ZNF616, ZNF250, LCMT2, IER5, TDRKH, MED17, MFAP3, EIF4A1, KDM4A, MACO1, CTR9, POLR3A, AP1AR, ZPR1, RBM4, ZNF235, SOX4, HDAC2, ZSCAN2, ZNF398, ZNRF2, MEX3B, TBP, GPR12, PPP2R5E, RBM3, PWP1, CCDC112, VASH2, ARID4B, CNOT2, ZNF268, ZFP37, IDH1, ZNF525, TIGD2, TRMT10C, PGD, HSDL1, ZNF491, RELCH, G3BP2, EPC2, RBM12, WDR48, ZNF623, SWT1, PSPC1, TRAFD1, ZNF671, CSNK1G1, INTS12, RNMT, KCNRG, ZBTB24, SRPK1, FERRY3, ZNF583, ACTR3, CYB5R4, UBE3A, ZNF766, ZNF253, TCP1, ZNF124, FAM107B, ZMAT2, NCOA5, ZNF79, ZNF468, PDIK1L, CTTNBP2NL, TTF1, ELAVL2, ZNF233, VARS1, SCFD2, PPM1L, CERS6, TRIP4, XRCC5, ZNF549, ZNF230, ZNF644, FAM117B, RIOK1, KIDINS220, REV1, ZNF675, RAD1, POLR2B, HAS3, ZNF430, MBTD1, DIRAS1, TOP2B, MAGEE2, XRN2, SENP3, PUS3, ZNF607, ZNF501, ZNF35, KBTBD6, ZNF595, SCYL2, RBM14-RBM4, MPHOSPH10, MSANTD3-TMEFF1, CEP15, COPS3, ZNF567, ZNF280D, KBTBD8, ZBTB35, EPRS1, SEH1L, ZNF845, ZFP28, GSTA4, CCDC50, ARFGAP3, CSGALNACT2, PAK1IP1, ZNF195, KDM5B, FNBP1L, NSUN3, MRPL45, HNRNPAB, INTS7, THAP2, BMI1, TIGD1, GAREM1, MAPK6, EIF2A, ZNF354C, PTPRO, TDP2, CCT8, SLC37A3, PBX1, BYSL, ZNF350, TRIM36, DDX5, TMEFF1, CBLB, MATR3, PRRC1, PLCL2, XPR1, SLC38A9, ZNF200, ZNF30, THUMPD3, MOCS3, GNL3, ZBTB6, RSPRY1, ZMYM2, VPS72, HMG20A, CSTF3, CLVS1, PUM2, HARBI1, STT3B, HECTD1, ELP3, SPAST, WDCP, ZNF461, ZNF84, ASNSD1, PLAA, ZNF879, DYRK2, ZNF286A, ZNF248, ZNF300, ABHD17B, SMIM14, POLB, FSD1L, PHF14, ZNF10, CCT6A, PRPF6, RANBP6, PGBD1, RBM4B, SMARCAD1, NFYA, ABRACL, ZNF485, ZNF578, ZNF354A, FDXACB1, ZNF555, NOL11, GDI2, CAPRIN1, CEP41, BAG5, ZNF180, EIF4B, OBI1, SOCS6, TGS1, ZUP1, OCIAD2, WDR20, NOA1, KLHL7, LEO1, TDG, MMAA, CEP170, ZFP82, PRPSAP2, MLH3, MYCN, UBE2D1, TSG101, TRMT5, ASB7, CSDE1, WDR3, ZNF239, PDCD2, ELP2, EML1, ZNF197, TEX10, MIOS, NDUFAF5, YTHDF2, SMS, ZNF281, VPS50, IGSF3, RARS1, CUL2, NELL2, FASTKD1, ZFP30, USP33, FBXO45, ZNF416, ZFP1, RSBN1L, PLRG1, BCL11A, PABPC1, CCT4, PSMD1, ZNF287, UTP25, GPD1L, EIF3L, ZNF14, KTI12, PHF20, VTA1, SPOP, SETDB1, TIPRL, MLLT3, STRBP, EPHA7, PBRM1, RRP15, EPM2AIP1, NCBP1, SNIP1, MMADHC, CAB39, CSE1L, TRMT61B, TYW2, TTC27, ZNF420, ZNF613, KDM1A, USPL1, ALKBH8, NAA30, DDX20, ZNF551, RPUSD4, ZNF776, COQ3, ZNF682, ARMCX5, MAD2L1BP, PAIP1, SUPV3L1, MAP10, ZSCAN21, SIRT1, KIAA1586, EPC1, FASTKD2, WDR43
Column: 13100_2022_267_MOESM1_ESM.xlsx-Feuil1-Unnamed_1
Caption: within these genes the ones that could be SETMAR target genes because they contain Hsmar**1**  Additional file 1: Table S1. List of genes mentioned in the main text

Genes (432): NUDT22, DAAM2, TRPV2, ACSF2, TIMP3, AQP4, ENG, APOC1, GPR37L1, CLDN10, UBA7, CIT, APOL2, HSD3B7, FBXO24, GALT, ACBD4, PRR29, NTSR2, TLCD1, SLC38A3, PLA2G5, SARDH, LCAT, LGALS3BP, XYLT2, NINJ1, COL7A1, SLC2A5, NHERF1, PLCB3, ANKRD9, ABHD15, PLEC, CNTNAP1, EFEMP1, CXCL16, SIPA1, NFKB2, P2RX4, PTPN14, IZUMO4, MVP, ZNF488, CHADL, SHFL, CAST, ICOSLG, TRIM8, OAS3, CPEB1, HLA-A, HHIPL1, LMNA, HEXA, CAPN2, ADHFE1, VASN, SLC13A5, COBLL1, TPCN1, SELENBP1, SP110, GRAMD2B, SGPP2, PADI2, CA2, TMEM79, PODN, GPR3, IRF1, DDAH1, SLC3A2, FXYD1, N4BP2L1, NUDT7, EPDR1, PIPOX, TLN1, TRIM66, SULT1C4, CST3, SNX21, CTSH, SLC2A4RG, TCIRG1, ADGRF5, PTPRB, SEMA3B, RAMP1, PDE4C, NDRG2, SLC6A8, LRIG1, EFCAB11, ARHGEF1, TTC7A, TTYH1, CD27, TNFRSF1A, ITPR2, MTMR11, MT1E, CPQ, CRLF1, NRGN, GGT1, SLC6A1, CYP46A1, TCN2, B2M, GATA2, MCC, ARHGEF26, HEPACAM, TAMALIN, EGFL8, BMPR1B, ATP13A4, APOC4, ARSG, G6PC3, ARHGEF37, FBLN5, MOV10, RHBDL1, CLMB, AGTRAP, FYCO1, RFX4, TGFB1I1, IFIT2, ZC3HAV1, LMOD1, PNPLA2, EML2, ALDH1L1, TSPYL2, CYP17A1, ZFP36L2, LRP4, SIDT2, BCL2L2, PYGL, RIN3, ADORA2B, TMEM54, FAM47E, MMP19, CREB3L2, PLTP, CCDC69, SPRY1, IRF9, GM2A, MFSD2A, CDK2AP2, GDPD2, AGT, ARHGEF6, ADIRF, TMEM63A, PARP9, MINDY1, MED29, TMEM214, CD81, SDCBP2, IRAG1, EVA1C, C1QTNF1, CORO6, HMGCL, GALNT18, NECTIN2, ALOX12, DHX58, RNASET2, NPAS3, PEAR1, DELE1, ECE2, DEGS2, AGFG2, SLC27A1, ABCB6, JAK3, BCAM, RHBDF1, INPP5D, SHROOM4, SLC6A9, CD82, TMEM38A, ECHDC2, AEBP1, TMEM51, PDGFRB, A4GALT, SLC25A48, TMC6, SLC38A10, PLPP2, AMPD3, NAGLU, MAOA, RTKN, ACOT1, USHBP1, PRR5L, CGNL1, MGMT, SLC35G2, CD55, MAPK4, IL17RA, BTN3A3, SEC16B, SLC44A2, PIEZO1, TUBA4A, TPPP3, PLAT, PIGV, FGFRL1, RBMS2, TESC, RREB1, EDNRB, AXL, SMOX, RBPMS2, SERPINB6, SLC25A23, PER3, APOC2, PLSCR4, FAH, AIFM2, PDLIM5, MMD2, PLXDC1, ACADVL, GPR137B, IFI27, RGCC, DHRS3, PPP1R3E, LCNL1, FBXO17, ECE1, SLC25A26, ITPRID2, TNFRSF14, AMZ1, GPER1, CMYA5, UPP1, TNFSF12, IFITM10, MICALL2, PLEKHG3, GSTM4, FGF11, SHROOM1, HLA-E, GPR4, ANGEL1, DEXI, SCARF2, HLA-B, PLLP, UNC93B1, FOXF1, CALCOCO2, NR4A1, IGSF1, SNX33, SLC48A1, IFITM3, THPO, IFFO2, ID1, BBOX1, S100A16, CKMT2, ESYT3, TMEM132E, RHOC, GPRC5B, PGGHG, TRPV3, ALDOC, ADGRA1, BAG3, STAT3, TNK2, SEC14L5, DLL4, SDSL, CBX6, TMC4, HSD17B14, LYRM9, FAM107A, PFKFB3, KAT2B, PAQR8, GGT5, MT1M, KREMEN2, WHRN, EPHX1, PAQR5, MICA, PPM1J, PPP1R3G, PPP1R13L, ASIC4, ACSL5, GABRD, APOE, PRR18, VWA5A, CMTM5, TMEM42, SUOX, ANKRD65, BTN3A2, FES, POLD4, AMT, RPS6KA4, C2orf72, PPP1R3D, RAB37, DNAJC4, PHYHD1, FAM3A, NUDT17, SHANK3, EPAS1, HSPB6, VEGFB, DDIT3, ZFYVE21, ANGPTL6, ABHD14B, FHOD1, SSPN, SPACDR, TMBIM1, ICAM2, MYRF, NUCB1, MERTK, TNFSF12-TNFSF13, PARP14, ARHGAP22, FLT1, GPSM3, STARD8, RRBP1, FMNL3, BTBD19, RHOJ, ADAM15, XAF1, LIMS2, RAPGEF3, GPC5, SLC25A43, DIPK2B, TMEM134, PHF1, VWA5B2, CDKN1A, ARRDC2, STBD1, SPATA20, TAP2, ACSL6, PTH1R, ABHD4, WFDC1, FLT3LG, PARP3, HEPN1, SLC9A9, IFIT1, ALDH6A1, SPECC1, CIITA, S1PR1, ELOVL1, F3, EFHD2, TAP1, GLUL, CHAD, TJP2, CYP27A1, PDE8A, CDKN2B, SCARF1, CNP, TMEM35B, GNPTG, CSF1, SHC1, ATP1A2, SAT1, SPARCL1, TJP1, TFEB, STAT6, RENBP, CAMK2A, SLC25A37, WIPF1, COL5A3, CHRD, JDP2, GLTP, CD9, CFLAR, SLC15A2, ELN, EFCAB14, TPM2, MYLK2, ITGB5
Column: 13100_2022_267_MOESM1_ESM.xlsx-Feuil1-Unnamed_2
Caption: within these genes the ones that could be SETMAR target genes because they contain Hsmar**1**  Additional file 1: Table S1. List of genes mentioned in the main text

Genes (936): KCNC2, ST7, GTPBP10, G6PC2, SLC15A1, SNRPF, PLCD1, FSTL5, SHC4, MED13L, REC114, MARK4, STON1, NELL1, FARP1, BLNK, KMO, ALK, GTF3C4, CAMK1D, TNFSF8, WASF1, CUX2, WWC1, ZFPM2, QTMAN, NRG1, STK32B, PARVA, GALNT14, KIRREL3, ASAP3, CFAP47, CALN1, UXS1, CCDC141, PRKCB, CCDC60, FGF12, DCC, OXR1, LNX2, SLC24A1, SEMA5B, SOS1, CACNA1D, FAM227B, GTF3C3, SLC24A2, MYLK4, RAI2, TMEM45B, PHF2, GRM8, HS3ST3A1, EXT1, ZNF222, SLC16A1, TGFA, ANKEF1, CEP120, DGKB, CACNG2, VSTM2L, SPAG11B, PLCB1, MYEF2, YLPM1, SBF2, PTN, TARBP1, IFT27, PHEX, PLCB4, ARMH3, PECAM1, HERC4, ADGRB3, TLN2, ABI3BP, MTTP, RGS3, SEL1L2, ERC2, PPP6R3, ADGRG2, SPEF2, GBE1, DAO, PUS10, SRPK2, GRIN2A, LIPA, NOD2, TSPAN15, NALF1, SHISAL2B, SPAG17, PKHD1L1, ATF1, DYNC2H1, SLC7A14, HS6ST2, TRAPPC9, SCPEP1, GALNTL6, PHACTR2, MAGI2, ADAMTS16, XG, ZNF423, RPS6KA3, CCDC91, UTRN, MAP3K3, ITK, MCM8, PIGN, TENM4, ITGAV, NOS2, PPFIA2, TTLL11, ERBB4, TLCD4, RNF150, SH3GL3, MAP3K5, SGCZ, CYBB, PDE4D, ZNF410, SEMA3E, HMCN1, ZMYM4, HSD17B3, CFAP263, LCORL, UBA5, SMG1, DEPTOR, RPS24, CFAP77, DPYS, PDE1A, SERINC5, PLPP3, LONRF1, FAM177B, ESR1, TAFA1, CADM2, ZCCHC7, GPR139, MROH2B, SRGAP1, TRIM50, SH3BGRL, CNTN4, GRIA1, MED23, SLC5A4, TMEM236, ELOVL6, SLC15A2, ALDH18A1, CPED1, TDRD3, CA12, AEBP2, FXR1, ZP2, RFX3, GARNL3, ADCY1, EMSY, SENP7, LRPPRC, GATA6, SLC35F2, ANTXR1, CRYBG1, MAGI1, ASTN2, TJP2, SRGAP3, LUZP2, ARG2, CA10, HACE1, PDE3A, CARMIL1, SFRP1, RSU1, ALG10B, IFT88, ATAD2, OR9H1, OPRM1, ROBO1, MARCHF1, FAM184A, ATP11A, SLC7A9, PRKCQ, CPPED1, ATG14, USP12, DOCK4, FLYWCH2, FYB2, PTPRG, RGS22, BMERB1, ANKS1B, HCK, DNAJC21, PPP2R5A, RGL1, NEK11, GANC, PIP4K2A, PTPRM, DENR, MTREX, TNNI3K, CENPI, CYYR1, NDST3, AADAC, TMEM132D, ARHGAP6, SCN1A, GPC3, RGS17, CCDC3, KCTD8, SULF1, SHOC2, IKZF2, CACNG3, CAMKMT, GALNT13, CSTPP1, OLAH, BTNL8, FKBP5, GLI3, RHOBTB1, GRIA2, MEGF10, NTNG1, TMEM231, RSRC1, SPAG16, CDC14A, CDHR3, SPIDR, KHDRBS2, GGT5, MYO16, GRIK1, PIP4P2, AGBL1, AKAP19, DYRK1A, CACNA1A, ACACB, CCDC170, PLB1, EPB41L2, ENPEP, GAK, COL6A5, ROCK1, LRRC7, CLCN5, LTA4H, PPM1L, LAMB4, KCNK2, MAMLD1, DPP6, NPR3, SAMD12, TRIM44, IL31RA, CDC27, MCF2, PTCHD4, ALPK1, CRBN, CFAP52, SPAG11A, ATF6, DENND1B, CTNNA3, SUCLA2, ZCCHC4, WDR64, NAALADL2, CATSPERB, SYN1, KIF18A, ADGB, ATP8A1, LRP4, SLC4A7, SUGCT, WRN, RABGAP1L, NDFIP2, PRKACB, PAPPA, SCG3, ARID5B, MCC, RIT2, KIAA2012, GPC5, ATP6V0A1, SPCS2, SCIN, PPP2R3A, GUCY1A2, TET1, KAT6B, MPPED2, NRXN1, FER, SLIT2, BTBD7, ZNF438, LSAMP, SOX30, CYP3A4, UBE2E2, TCF12, TLE6, DHX32, SCAPER, MINDY2, DYNC1I1, MSRA, NLRP4, ZNF429, SNTG1, AGXT2, DNAAF6, SPIN1, LMLN, C18orf63, MAPRE2, ITGB8, LOXHD1, RALA, KCNMB3, LRRC1, SPOPL, ERP44, SH2D4A, BLTP1, PAN3, CCDC38, ZSWIM6, GCH1, CPB2, RNLS, REV3L, FGF1, MAST4, ZNF521, CDC16, TANC2, TTC3, RYR2, PITPNC1, GRM7, ARHGAP22, ATRNL1, VSX2, KCNMA1, TAF4B, CCDC12, RBFOX1, NBN, SYPL1, PKIB, ANO3, PRKG1, TRPM3, BMP5, CUX1, PEX7, DEUP1, CEP83, RAI14, VRK1, TCF7L1, RUNX1, TACR1, SPMIP3, BCAS3, ADGRG7, ARSB, NEGR1, GFRA1, LRRC8D, KCNB2, HHAT, LRP1B, VDR, RAB8B, PLD5, CSMD3, IRS1, ADORA2B, PTPRT, IRAG2, GC, CRIM1, GLB1, BRME1, CDYL2, UBR5, HELZ, GATB, KCNH5, FILIP1L, RETREG1, CLOCK, KNG1, DYTN, NBEA, DMD, EHBP1, CAPN13, NLGN1, SMARCAL1, CCDC40, APP, TRIO, FAR1, RORA, FAM13C, IKZF1, SLC17A3, SPART, AOAH, RALGAPB, NLRP7, ARHGAP10, ADAM23, IGF2BP2, ATXN7L1, OPN3, PDE10A, ZNF831, TACR3, ARFIP1, CLIC2, MACROD2, HSD17B11, KIAA1328, PCYT1B, PDZRN3, KRIT1, TNIK, SH3BGR, ZFAT, PROM1, TNRC6A, GDAP1L1, DSCAM, CCDC178, KIAA1217, CDH13, SULT6B1, NT5DC1, WDR11, EPHB2, ANKRD36C, PDSS2, MTMR6, DNAH9, SEZ6L, PCCA, ZNF527, PDE5A, FRMD4A, DHRSX, CDIP1, BRINP2, BHLHE40, RADX, LRP6, ZNF585B, EPB41L5, NFATC2, SLC4A8, FRZB, TTN, ENOX2, ACSL4, TG, ARSG, KYNU, ACER3, MTMR3, PDGFRL, CHST11, ZMPSTE24, DNM3, TTC39C, NUP153, KL, KIF26B, ABHD3, UBASH3B, DPYSL5, METAP1D, ADGRL3, MS4A6A, ZDHHC5, DNAH3, ADCY4, CSMD1, GRB14, HDIP1, EIF2B3, EXOC6B, EFCAB8, STPG2, CYP27A1, MAML2, PXDNL, UST, SPAG6, LDB2, LRRC4C, GLCE, GNA14, USH2A, VWA3B, GNAT3, ELP4, NOX4, FRAS1, ARL14EPL, SLIT3, DLG2, GLRA3, KDM5B, LHFPL3, SORCS1, ADAMTSL1, AP2B1, MEI4, MDGA2, CAND1, VPS8, SLC1A2, PLPP4, FBXO8, TECRL, LYPD6B, PGM2L1, ITPR2, C8A, GAS2, LARGE1, SLCO5A1, SCN9A, TMEM135, ATRN, SEC61A2, SRPX, PGM3, CACNB4, CD58, XDH, ELN, SNX2, MYO3A, NAV2, GALNT17, ABCA13, ANXA8, RNF111, KYAT3, SSH2, MARCHF10, CD36, CTNND2, IQCK, PDE7B, CUL5, RALGAPA2, MRPS18A, SMU1, KCNU1, CCSER1, FBXO42, MSRB3, DPP10, CPNE4, MAP3K20, LAMA3, DENND1A, E2F8, EPHA3, SLC15A5, PIPOX, MBNL2, KMT2C, CNKSR2, SMYD3, PCM1, TSHZ2, SAG, LRRTM4, DRC3, COL4A4, GKAP1, PELP1, CNTNAP5, SLC28A1, ARID4B, SLC16A2, P2RY14, INPP4B, AKAP9, CDKAL1, ACTN2, FHIP1A, MBNL1, CLEC16A, GALNT7, DNAJC10, DTWD2, ENAH, LRBA, EYA4, MBNL3, WDR7, GLRA1, TNMD, SYK, DNAH8, SCN10A, KIF16B, HDAC9, DGKI, PDE1C, DCT, POU6F2, CNTNAP2, PSMD5, MYO6, IL1RAPL1, HS6ST3, HVCN1, KCNIP4, EVI5, ZNF277, CLASP1, FXYD3, LY96, SYNPR, CDK15, BBOF1, RNF169, KCTD16, ANKRD36, FOCAD, PNLIPRP2, L3MBTL4, FBXO15, PKHD1, RASAL2, ZNF385B, SASH1, PHF20, SLC30A8, LPIN1, PHIP, XYLT1, ANTXR2, CASK, FHIT, PIK3C2A, GAS7, UGT8, MALRD1, DNAH5, TBC1D9, FAM135B, GADL1, ENPP3, PCDH11X, DRC11, SLC10A7, SLC26A3, TMCO4, MS4A6E, CSN1S1, KCNK10, SCN8A, FIP1L1, PLD1, SORCS3, ATP6V1A, LIN7A, CASQ2, ACYP2, SLC25A48, ARID2, SLC1A1, GFOD1, GPM6B, SHISA9, LATS2, GRID2, VAV3, EPRS1, GABRB3, NFIC, ESYT2, SLC25A21, JDP2, WWP2, ESR2, NDUFB5, LAMTOR4, DCLK2, ADAMTS6, ERC1, PELI2, MOSPD1, HHIP, GASK1B, BRAF, SORL1, CELF2, APOOL, MAST2, ALG10, LINGO2, INVS, LRRFIP1, TESK2, C1orf94, TCTN1, RS1, PRKCA, PALM2AKAP2, MAP3K1, ICA1, RC3H2, HLA-DMB, RNF2, PRKD1, RHBDL2, PLXDC2, TMEM178B, ABCA6, MAP9, ASXL3, RASSF3, ZNF331, IMMP1L, ZBTB38, RIC8B, PUS7L, CYRIA, DGKD, ZNF154, LEKR1, NIPAL2, CASS4, SH3BP5, NTS, ACACA, C12orf56, UBAC2, CPS1, CCDC7, SLC44A5, SHISA6, ADGRV1, CADPS, MAN2A1, PPP2R2B, ITFG1, ANKFN1, ZBTB25, CMPK2, MPP7, FRMPD4, PIK3R6, PARK7, KCNH8, PLEKHM3, EFNA5, SH3GL2, GLTP, MTUS2, CTNNA2, SNX13, KSR2, TCAIM, OR51M1, MTF1, FOXN3, NEK10, RGS7, RBMS3, SLC24A3, CHD9, FBXL7, CSNK1G3, CACNA2D1, MYO18B, FREM2, THSD4, CDH18, NEB, ANXA6, WWOX, SGCD, MAEL, RBM11, C8orf34, CREB5, PLA2G4C, STK3, RBBP9, NCKAP1L, PTPRD, BLTP3B, TCEANC2, DNAH14, PREX2, FAM120B, POLD1, RORB, ANGPT1, MRPL13, HEPHL1, RFC3, PLEKHG7, SLC22A23, LEPR, AK8, CMSS1, CCDC102B, FREM1, KCNH7, SPON1, SDK2, EPB41, ST3GAL6, PINX1, PKN2, ZNF638, MTFMT, NUP155, NCOR1, CLCN4, PPARGC1A, MAP3K21, IRAK3, NR5A2, FMN2, TRIM23, ANKRD36B, XIRP2, UBE3D, COLEC10, KLC1, FANCD2, PLCXD3, ROBO2, RNF103-CHMP3, SUPT3H, JAK2, TSGA13, ORC4, PLPPR1, SQOR, ENTREP2, FAM228A, ST8SIA4, LIMCH1, DTNA, SLC26A4, PUDP, SESN1, DOCK3, BTBD3, NRK, DRC8, WDR3, DUS2, KCP, TRAF3, ELMO1, NRXN3, DHX35, NTRK2, DCLK1, CWC22, CDC42BPA, GPM6A, ACAD11, CRYZL1, HS3ST4, ARHGEF7, SLC17A4, COL21A1, ZNF804B, SYNJ2BP, NKAIN2, EPHA4, PEBP1, NPSR1, SLC22A24, TTC29, TRPM7, ITPR1, MCTP1, RPH3A, NSD1, TRIM55, EYS, NPAS3
Column: 13100_2022_267_MOESM1_ESM.xlsx-Feuil1-Unnamed_3
Caption: within these genes the ones that could be SETMAR target genes because they contain Hsmar**1**  Additional file 1: Table S1. List of genes mentioned in the main text

Genes (802): ERCC2, D2HGDH, WDR45, SUMF1, DHCR7, ID1, MTRR, FTCD, IFT172, NDUFV1, FAM177A1, DNAJC19, MGAT2, COX20, L2HGDH, SASS6, NDUFS8, GAD1, RBM10, RNASEH2B, ALX1, SHH, HPD, METTL23, ABCD4, ERCC5, TUBA1A, PEX19, NDST1, PAX1, KCNQ2, TERT, MAGEL2, DNA2, HUWE1, POU1F1, RAB40AL, SDHA, NRAS, SUCLA2, SRPX2, DDX59, LAMA2, KCNJ11, PTCH1, CEP290, CKAP2L, ADNP, BRWD3, SLC1A1, SCO1, MPDU1, SNIP1, ACO2, NALCN, COQ2, KRAS, VRK1, TBL1XR1, LAMP2, PGAP1, ALG6, HEPACAM, PLCB1, MLYCD, TWIST1, GPT2, PET100, CTDP1, TGFBR2, GTF2H5, PDP1, SMS, THOC6, PEX5, SPTAN1, TCN2, KCNC3, XYLT1, PGAP3, POMT2, NAA10, ARSA, WDR73, CANT1, TGIF1, PSMB8, CREBBP, KANSL1, SDCCAG8, CUTC, KIF4A, CC2D2A, MTR, PDE4D, HOXA1, ACSL4, TUSC3, LAMC3, CRBN, TMEM67, STRA6, ARHGAP31, OPHN1, ABCC8, EDC3, IGF1, HYCC1, SCN1A, SERAC1, RARS2, RFT1, CYP24A1, SLC25A22, SYP, ARSL, CUL4B, MED13L, DHCR24, KCTD7, MPLKIP, PTEN, GM2A, TSHB, IFT27, COA3, SUOX, TSC1, RNF125, SACS, ADAT3, COG8, KCNK9, ALG12, SPG11, LRPPRC, PANK2, LBR, TYMP, CHD2, ADAR, RTEL1, FUCA1, DOCK6, SALL1, ALDH18A1, NDUFAF2, PTRH2, SHANK3, CLN3, CTNNB1, TMEM216, ARG1, SLC16A2, PQBP1, GRIN2A, GJB1, GATM, GRIP1, ALDH4A1, PEX1, NHP2, KDM6A, SCN2A, TUBB4A, AVPR2, CDKL5, PC, AP4M1, TBC1D7, HPRT1, BBS10, BUB1B, NSD1, ATIC, ATP6AP2, C2CD3, HDAC8, MOGS, SPRED1, RNF113A, RNASEH2A, BBS2, ERCC3, ZNF711, TPP1, PORCN, ST3GAL3, DCHS1, AKT1, FLVCR1, TTI2, UBR1, TAF2, WDR62, KCNJ6, FGD1, ARFGEF2, MGP, CPAP, PGAP2, RTTN, ATP5F1E, PDHX, GLUD1, TMEM231, MMADHC, LRP5, SUCLG1, TUBB2B, TSHR, GNAO1, GORAB, NF1, SNX14, IQSEC2, ARL13B, MKKS, AUH, KIFBP, MMUT, ZBTB18, MAP2K1, SMARCA2, PIGO, SPECC1L, FH, KDM5C, L1CAM, B4GALT7, GALT, TACO1, PACS1, SLC17A5, TBC1D24, UQCRQ, EBP, FA2H, CBL, SOBP, ABCD1, HCFC1, BCKDK, ARHGEF9, PDSS1, ELOVL4, CTSA, ABHD5, SMC3, SBDS, FREM2, RRM2B, ARID1A, ALX4, IKBKG, PAH, NUP62, ARID1B, BCS1L, SEMA3E, UBE3B, KPTN, SAR1B, UBE3A, PEX6, SMARCB1, BCOR, AGA, KIF5C, SMPD1, GLDC, WNT5A, ALDH5A1, RNASEH2C, DLAT, TFAP2A, GLB1, EIF2AK3, PHGDH, PAK3, COLEC11, STXBP1, BBS1, DPYD, FBXO31, RAB3GAP2, RAD50, XPA, NRXN1, NDUFA10, ATP6V0A2, ZC3H14, PEX3, TRAPPC11, ERCC6, TAT, AUTS2, PLA2G6, CRPPA, GALE, CHMP1A, DLG3, CEP135, FMR1, PEX14, KYNU, DARS2, CASK, ARL6, ASXL1, MTFMT, MCCC1, ASPA, GNPTG, CHD8, GAMT, CERS1, BCKDHA, SLC35C1, GLI2, ARHGAP11A, ADSL, GMPPA, KMT2A, NSUN2, ASS1, TSPAN7, KNL1, PEX10, VPS13B, GFAP, SLC9A9, COL4A2, CDON, PSPH, TUBA8, GCH1, AFF4, ITPR1, MLC1, THOC2, MBTPS2, FGFR1, MAT1A, ACVR1, ALG2, SHOC2, SIL1, FOLR1, PSAP, KIF11, FOXG1, SMARCE1, CBS, RUBCN, MEF2C, CA8, MED17, ZBTB20, MAOA, ATP2A2, PEX13, FGFR2, SGSH, SGCG, MMACHC, PIGT, UROC1, NDUFS7, SLC12A6, AP1S2, FGF14, COX8A, POMT1, GNS, DDX11, DPAGT1, FBN1, TGFBR1, SLC12A1, MPDZ, TNNT2, NAGA, UBE2A, HMGCS2, SYN1, FGFR3, FAR1, PTS, ANK3, SERPINA1, CDK5RAP2, GNB1, FMN2, CLN5, CTSD, KCNJ1, PDGFRA, FTO, FOXP1, ALG3, BBS5, CEP152, AMPD2, WWOX, SLC46A1, NR2F1, FASTKD2, ALDOB, HAL, CAMTA1, PDSS2, SYNE1, KCNJ10, AHI1, SRCAP, LHX3, LAMA1, AFF2, NDUFS4, CLIC2, PLP1, SFXN4, TMLHE, NDP, SLC7A7, ROR2, PPOX, PPP2R5D, PIGN, NKX2-1, NT5C2, XPNPEP3, ATP8A2, DCAF17, ACAT1, PPT1, AP4S1, TCTN3, PUS1, TCF4, UPF3B, MOCS1, ESCO2, JAG1, MAF, MBD5, SOS1, HLCS, TRAPPC9, SARDH, DHTKD1, BLM, PGK1, PIK3CA, BRAF, RNASET2, ALDH3A2, DBT, IDS, UPB1, IL1RAPL1, OTC, NDUFS2, NPC2, CLCNKB, PCNT, PIGW, FKRP, TUBGCP6, SLC9A6, KIRREL3, BRF1, NOP10, EFTUD2, AHCY, ATR, ASPM, CLPB, TBCE, CDH15, FIBP, GMPPB, AFG2A, SCN8A, STT3A, MYCN, DNM1, ASXL3, SLC35A2, MVK, DNMT3B, AP4B1, ATRX, MKS1, SPART, ENTPD1, DHFR, SNRPB, GNAS, HSD17B10, PEX16, MID2, GRIN1, CLCNKA, PAX2, PEX11B, RLIM, DDHD2, IFIH1, PEX12, GUCY2D, HDAC6, KCNT1, NFIX, DCX, BCKDHB, CYP27A1, YAP1, TBX1, DPM1, TTC8, IDUA, POMGNT1, COL11A2, MAN1B1, SLC35A3, MASP1, APTX, NIPBL, MED23, JAM3, SOX2, SLC2A1, ZBTB24, POLR3A, RAB3GAP1, PPP2R1A, VPS53, STIL, GUSB, SETD5, LRP2, USP9X, ANKRD11, KMT2D, PAX3, SMARCA4, ALG1, INPP5E, GDI1, NDUFS1, SIX3, BSND, SPAST, CTCF, PUF60, FKTN, PCDH19, NDUFS3, CNTNAP2, TMEM240, CCBE1, SLC33A1, ASNS, HCCS, GATAD2B, PYCR1, FOXP2, CWF19L1, PNPLA6, CLN8, DAG1, RBBP8, GRIA3, GK, GJC2, MCCC2, AMT, TMEM165, TMEM237, GRIN2B, BSCL2, PIK3R2, PIGL, MTRFR, PTDSS1, SLC6A3, AASS, PAX6, MMAA, ATP1A2, ALDH7A1, EP300, IER3IP1, PAFAH1B1, NBN, SRD5A3, AIMP1, WDR81, STT3B, CSPP1, ADGRG1, TREX1, SMC1A, DKC1, HCN1, SMAD4, ANO10, GLYCTK, TRMT10A, POGZ, TECR, RAB18, PEPD, KAT6B, MAN2B1, ACTB, MECP2, PIGV, CHAMP1, COA8, SCO2, SOX11, NLGN4X, ASAH1, ATP7A, CHKB, DYNC1H1, GLI3, ALX3, TUBB3, POLG, HESX1, RAF1, HMGB3, ZFYVE26, TBC1D20, DLD, EGF, RIT1, COL4A1, GRIK2, EHMT1, AGPAT2, SLC26A4, PDHA1, MID1, ZSWIM6, GABRA1, NFIA, MED12, DMD, DDX3X, RPGRIP1L, NSDHL, B4GALNT1, SKI, EZH2, PAX8, ZNF81, NAGLU, FLNA, LYST, HSPD1, SIM1, C12orf57, RAI1, COG6, ASL, CDK6, NEU1, ZDHHC9, CLN6, CLCN4, HRAS, LARGE1, SOX10, BTD, MANBA, CHD7, SPR, COX6B1, VLDLR, TPTE, THRB, MCOLN1, VPS35, NIN, ALG13, MAP2K2, CPS1, BBS7, LARP7, GNPAT, PEX26, DEAF1, COX10, ROGDI, AIFM1, PTPN11, TMCO1, HEXA, SLC6A8, NEXMIF, PIEZO2, ERLIN2, POLR3B, SATB2, HAX1, ZIC2, OCRL, DMXL2, B4GAT1, SMOC1, BCAP31, ERCC8, RAB39B, TSC2, EEF1A2, PEX7, ZC4H2, DYRK1A, NOTCH1, SHROOM4, EYA1, PNKP, PRKAR1A, MCPH1, KIF7, POC1A, GSS, GNPTAB, ABCC9, OFD1, BBS4, KIF1A, GPC3, BBS12, GPI, DMPK, LINS1, SLC6A17, ST3GAL5, PMM2, TSEN54, ACSF3, KCNH1, BBS9, ARX, WFS1, HGSNAT, HERC2, RBM28, AAAS, RPS6KA3, GCSH, COX15, PURA, DPYS, QDPR, ZBTB16, WASHC4, RECQL4, NPC1, PRSS12, EXOSC3, KAT6A, SEPSECS, PEX2, AKT3, ZMYND11, PHF6, SETBP1, SYNGAP1, PGM3, AP3B1, PNP, CNNM2, AHDC1, OCLN, ORC1, TFAP2B, COX14, RAB23, FRAS1, ZEB2, NHS, PRODH, CRADD, PLK4, LIG4, PHF8, ETHE1, SNAP29, NDUFA1, PRPS1, NDE1, CCDC88C, RAD21, RPE65, SLC25A15
Column: 13100_2022_267_MOESM1_ESM.xlsx-Feuil1-Unnamed_4
Caption: within these genes the ones that could be SETMAR target genes because they contain Hsmar**1**  Additional file 1: Table S1. List of genes mentioned in the main text

Genes (42): ARHGAP11B, RUMY2, ZNF695, ZNF90, KIF4B, ZNF20, CCDC74B, ZNF492, ZNF726, PTTG2, ZNF680, BTN3A3, APOL4, ZNF100, MT1E, NBPF10, MT1M, S1PR3, ZNF730, ZNG1F, BTN3A2, ZNG1B, ZNF43, NBPF14, APOL2, TNFRSF10D, MICA, ZNF93, SMN2, HEPN1, RUMY4, ARHGAP42, ZNF816, ZNF724, RUMY3, DHRS4L2, GLUD2, ZNF222, GTF2H2C, ZNF718, SLFN13, ZNF732
Column: 13100_2022_267_MOESM1_ESM.xlsx-Feuil1-Unnamed_5
Caption: within these genes the ones that could be SETMAR target genes because they contain Hsmar**1**  Additional file 1: Table S1. List of genes mentioned in the main text

Genes (238): GAS2, SYT10, TRAPPC9, ADAMTS12, MAN1A1, ATP4B, PYY, PDE8A, SLC15A1, SPTLC3, GRIK3, CACNA1A, LRRC4C, SLCO5A1, MEGF10, RMDN2, SORCS3, XKR7, ABCA6, ERC1, KCP, ARSG, TNNI3K, GALNT2, FPGT-TNNI3K, PPEF2, AP3B2, PMF1, RAB37, EML6, CGNL1, EXT1, UNC45B, PLEKHG7, EXOC6B, COLEC10, TMCO1, FBXO11, PPFIBP1, CYBB, PPP3CA, KIAA0825, PKHD1, PDE1C, SENP5, GRIK1, RELN, ANTXR1, DPP10, CTNNA3, CADM3, G6PC2, SLC26A3, ASXL2, ZNF804A, EPB41L3, RPL31, ANKRD30BL, PCDH15, TTC23L, ZNF519, VRK3, RASGEF1A, TPD52, EXOSC10, KIF5C, ACYP2, ATP2B2, NFATC2, LRRTM4, PNKP, COBL, ANKRD12, SHANK2, GABRG3, SGK1, CPA6, DNAJC10, HERC3, TBC1D8, NEUROD4, ADCY8, GHR, PMF1-BGLAP, FHIP1A, NUP188, MAP3K5, CRHR2, MICAL2, MAP4, RARB, SELE, PHC3, LRCH3, SLC30A8, PDZRN4, LPO, CDC27, EYA4, EPHA3, KIAA1217, FAF1, TENM1, NUCKS1, RANBP3L, ARHGAP15, NOVA2, SYCP2, SLCO3A1, PC, SEC16B, PACRG, ST3GAL1, PLEKHM3, KCNB1, CARD10, CCDC200, KIF26B, MROH5, SLC24A3, SEMA3E, HLA-DMB, FAM171B, BDKRB2, GAS7, CYP26B1, ANKRD13B, CREB5, PDE7B, L1CAM, CACNA1E, PDE3A, CELSR3, SELENOI, CELF4, HTR4, DHFR, MRPL53, MCTP1, SKA2, CALN1, CCDC50, HIVEP3, HFM1, EHBP1, GRIN2B, BRINP3, RAI14, APBB1IP, MYO1D, NCKAP5, MGAT4C, GTF2H5, ANXA3, SLC9A7, VPS13B, CCDC62, SYNDIG1L, EWSR1, RNMT, NPAS4, DLG2, P3H2, ARID5B, GALNT14, YLPM1, PARN, SCN10A, FAM24A, PCBD2, CCDC85A, OPRM1, LRMDA, SYT15, TTN, TRERF1, SACK1B, HS3ST4, NPRL2, SAMD12, RABGAP1L, KCNQ2, ANO2, TDRD10, XIRP2, C10orf90, CAMKMT, ALCAM, CLIP1, HRH2, NTRK2, BUD23, CA12, GDAP1L1, CHST8, RGPD2, PECAM1, RBFOX1, CYRIA, NCALD, DLGAP3, GPR141, NRP1, EPHA10, LRRC55, NRXN1, CDK14, LRRC53, CCDC191, CRYZL2P-SEC16B, CDH6, HERC2, TMEM132B, CARS1, DLGAP4, OSBPL3, NRXN3, COL13A1, SLC35F3, PRKCB, HABP2, EYA1, ELMO1, DMAP1, ZNF831, HS3ST5, TRIM37, PID1, TPST1, DGKB, PODXL2, NAV2, QTMAN, KHDRBS2, COL28A1, SLC26A4, SST, SCIN
Column: 13100_2022_267_MOESM1_ESM.xlsx-Feuil1-Unnamed_6
Caption: within these genes the ones that could be SETMAR target genes because they contain Hsmar**1**  Additional file 1: Table S1. List of genes mentioned in the main text

Genes (27): PKHD1, NRXN1, PDE3A, SLC24A3, CACNA1A, SEC16B, NCALD, NRXN3, KIF26B, NOVA2, PRKCB, SCIN, CACNA1E, MCTP1, AP3B2, GRIN2B, ATP2B2, KCNQ2, SYCP2, L1CAM, SHANK2, PDE1C, LRRC55, NTRK2, XKR7, EPHA3, HLA-DMB
Column: 13100_2022_267_MOESM1_ESM.xlsx-Feuil1-Unnamed_7
Caption: within these genes the ones that could be SETMAR target genes because they contain Hsmar**1**  Additional file 1: Table S1. List of genes mentioned in the main text

Genes (11): ARID4B, WDR3, PDE4D, KDM5B, LRPPRC, RNF111, ZNF527, PPM1L, PHF20, EPRS1, ZNF277
Column: 13100_2022_267_MOESM1_ESM.xlsx-Feuil1-Unnamed_9
Caption: within these genes the ones that could be SETMAR target genes because they contain Hsmar**1**  Additional file 1: Table S1. List of genes mentioned in the main text

Genes (17): NPAS3, GLTP, LRP4, SLC15A2, ELN, SLC25A48, ADORA2B, CYP27A1, ARSG, GPC5, JDP2, MCC, TJP2, ITPR2, PIPOX, ARHGAP22, GGT5
Column: 13100_2022_267_MOESM1_ESM.xlsx-Feuil1-Unnamed_10
Caption: within these genes the ones that could be SETMAR target genes because they contain Hsmar**1**  Additional file 1: Table S1. List of genes mentioned in the main text

Genes (59): SHOC2, ZSWIM6, SCN1A, PLCB1, CRBN, TMEM231, IFT27, SOS1, PDSS2, NBN, FAR1, DPYS, SYN1, BRAF, CPS1, NSD1, NRXN1, ACSL4, GPC3, GRIN2A, PDE4D, CYP27A1, ASXL3, PGM3, MED23, SCN8A, SLC1A1, KIRREL3, SLC16A2, SLC26A4, SUCLA2, XYLT1, SEMA3E, MTFMT, PEX7, FRAS1, GLB1, RPS6KA3, DYRK1A, DMD, CLIC2, CLCN4, CASK, KYNU, VRK1, KAT6B, IL1RAPL1, FREM2, LRPPRC, GLI3, PIGN, ITPR1, ALDH18A1, WWOX, MED13L, FMN2, GCH1, TRAPPC9, CNTNAP2
Column: 13100_2022_267_MOESM1_ESM.xlsx-Feuil1-Unnamed_12
Caption: within these genes the ones that could be SETMAR target genes because they contain Hsmar**1**  Additional file 1: Table S1. List of genes mentioned in the main text

Genes (7): MICA, MT1E, APOL2, BTN3A2, BTN3A3, HEPN1, MT1M
Column: 13100_2022_267_MOESM1_ESM.xlsx-Feuil1-Unnamed_14
Caption: within these genes the ones that could be SETMAR target genes because they contain Hsmar**1**  Additional file 1: Table S1. List of genes mentioned in the main text

Genes (16): MYCN, SPAST, POLR3A, SMS, SOX11, PDE4D, ZBTB24, MED17, MMAA, MMADHC, STT3B, AKT3, SNIP1, UBE3A, LRPPRC, FASTKD2
Column: 13100_2022_267_MOESM1_ESM.xlsx-Feuil1-Unnamed_15
Caption: within these genes the ones that could be SETMAR target genes because they contain Hsmar**1**  Additional file 1: Table S1. List of genes mentioned in the main text

Genes (19): MAOA, HEXA, SARDH, PIGV, GALT, TCN2, SLC6A8, SLC9A9, ATP1A2, SHANK3, SHROOM4, HEPACAM, SUOX, GNPTG, RNASET2, AMT, CYP27A1, NAGLU, GM2A
Column: 13100_2022_267_MOESM1_ESM.xlsx-Feuil1-Unnamed_16
Caption: within these genes the ones that could be SETMAR target genes because they contain Hsmar**1**  Additional file 1: Table S1. List of genes mentioned in the main text

Genes (5): SEC16B, ARSG, PDE8A, CGNL1, RAB37
Column: 13100_2022_267_MOESM1_ESM.xlsx-Feuil1-Unnamed_18
Caption: within these genes the ones that could be SETMAR target genes because they contain Hsmar**1**  Additional file 1: Table S1. List of genes mentioned in the main text

Genes (16): L1CAM, SLC26A4, TRAPPC9, SEMA3E, NRXN1, KIF5C, GTF2H5, DHFR, TMCO1, VPS13B, GRIN2B, PC, EYA1, HERC2, PNKP, KCNQ2
Column: 13100_2022_267_MOESM1_ESM.xlsx-Feuil1-Unnamed_19
Caption: within these genes the ones that could be SETMAR target genes because they contain Hsmar**1**  Additional file 1: Table S1. List of genes mentioned in the main text

Paper: PMC8994322
